Paper: PMC10549219
Source: Rummagene, which extracts columns of genes from supplementary tables. Genes are given as human symbols even where the study used another organism, and not in the table's order.

Column: FEB4-13-1953.nxml--Protein
Caption: bind RBPs. This analysis revealed several potential interactions with splicing factors and RBPs (Table **2**)  The proteins that are predicted to bind to the intronic regions of circ‐BAX‐4 and their respective roles, according to the analysis of CLIP‐seq data from the ENCORI databaseRBFOX2SRSF1HNRNPUU2AF1HNRPA1SRSF3FMR1DDX42HNRNPMDDX54SLTMDGCR8CSTF2TIGF2BP2HNRNPKHNRNPA2B1PRPF8SRSF7EIF4A3NONOU2AF2FTOELAV1GTF2F1ZNF184HNRNPUL1IGF2BP3
Genes (27): CSTF2T, DDX42, DDX54, DGCR8, EIF4A3, ELAVL1, FMR1, FTO, GTF2F1, HNRNPA1, HNRNPA2B1, HNRNPK, HNRNPM, HNRNPU, HNRNPUL1, IGF2BP2, IGF2BP3, NONO, PRPF8, RBFOX2, SLTM, SRSF1, SRSF3, SRSF7, U2AF1, U2AF2, ZNF184
